Paper: PMC6488577 (part 1 of 5)
Gene lists read by software from the paper's tables and supplementary files (Rummagene). Names were converted to human gene symbols, whatever the organism studied; row order is not kept.

Column: 41598_2019_43010_MOESM2_ESM.xlsx-Proteingroups_METTL24-Gene_names
Caption: Dataset 1
Genes (1238): CEP55 DDX20 ARL1 SPIN4 PPIA ISG20 EXOSC7 RIMS1 SMC2 PCID2 U2AF2 PCNA ALDH18A1 RFC3 DSG1 MSRB3 MLF2 VCL EIF4EBP1 TXN SSRP1 RPS14 YWHAG SLC16A3 KARS1 EBNA1BP2 RPL29 CTSC PANK4 NSUN2 SRP14 VDAC1 TPM4 ELP4 SNX6 ALKBH5 PRKDC TARS2 SH3PXD2B DDX1 KLK7 IMPDH2 CARS1 RUVBL1 RNF113A RACK1 GNB1L GCAT QRICH1 HSD17B4 GSK3B DNAJC2 TRIM5 DIAPH3 IPPK RAB34 EMC7 G6PC3 BAG5 RPL35A PRDX2 SELENOM GRN RPS3A GLRX SEC23A CALCOCO1 DUSP3 RPS23 PAXX ULK4 EIF4B USP5 GEMIN2 PIGR EIF5 IGF2BP1 QTRT2 PSMB6 UPP1 PEPD XPO7 PAICS HNRNPL PCDH17 FBLIM1 MAP2K3 RPS6 PTRH1 CDKN2AIP FPGS UBE2C FUS CFL1 DLGAP5 KRT9 RPS24 PSMA2 LSM14A NACA LIN7A KIF2A NUCLEOLIN ARGLU1 EXOSC9 IPO4 ROCK2 SUPT16H HMGCS1 GSPT2 NEK7 PACS1 BUB3 TXNDC12 TRIM47 ENO1 PTPN12 LY6G6C VRK2 PPP2R1A ARF4 PSME2 EMD SRP19 DSTN SLC25A5 NKAPL GRB2 HSDL2 SARS2 YRDC TK1 NOSIP RPL32 KRT15 CCN1 TP53BP1 ABCF2 RSL1D1 GSTP1 KIFC1 GAK CNOT12 NDUFA8 PIP RPL27 RPL24 FAM120A PGM3 KIF14 HNRNPF RTCB DLD DDX41 POP1 SEC24C DTYMK IBA57 RPL12 SMC4 ANXA7 IGF2BP3 SEC24B LY75 NACC1 FLG2 CCT4 SVIL ADH7 CAMKMT RIMOC1 RPS5 CLU DCUN1D5 RCC1 DDX17 CASP9 MCCC2 GSTM3 ALDOA S100A14 WRAP73 POF1B LYAR AHNAK MELK LMNB2 CPS1 MAPK1IP1L PRPF6 SLURP1 STT3B MCTS1 PAPSS2 PRIM2 KRT4 IGFBP7 TARDBP LRRFIP1 DMBT1 CAPZA2 GLRX5 PSMA4 RNPS1 ANAPC7 GPD2 RPS7 GMDS RAE1 OPA1 CSRP2 AKAP9 FLG RIPK2 FIGNL1 TTC1 ELOC TOLLIP ATP6V1B2 NSUN5 UCKL1 UQCRH PRDX4 TRIM28 APEH SFPQ MCMBP GTPBP1 PUF60 SF3B1 ATP2A2 RUFY1 RPLP2 CDKAL1 LYZ EIF2S2 SDF4 RPL23 KRT1 BAIAP2L1 LGALS1 PLCB3 SDR9C7 YWHAQ XPOT CNOT7 CSE1L FTSJ1 PKP3 RAB18 RNGTT TCEAL4 KRT16 LMNB1 STAT1 CHMP1A CDC42EP1 NHLRC2 GIPC3 RBM25 FERMT2 PDLIM7 SNRNP200 RPS25 FNTA TGM1 PSMA3 EEF1D MZT1 RRM1 ARHGAP39 UEVLD NUP93 EIF2B3 CSTB KPNA2 GOPC ELAVL1 DHX9 RPL18 COPE RO60 GSDMA PDCD5 SRP72 RTF2 HNRNPUL1 TSG101 RPL14 CORO1C UBE2L3 MCRS1 PDE12 EPRS1 NUP205 C1orf174 BMAL2 SPTLC1 ANKRD39 KHSRP TRIM65 SEC61A1 UNC45A RAVER1 EGFR RPL36 PLK1 SF1 VAMP1 SPAG5 AVIL PHF5A RICTOR AKIRIN2 SRPRB AZGP1 DDOST KNSTRN UQCRC2 C1orf35 HLTF SRPRA NAGK UBE2A LRRC1 ARFGAP3 DNPEP LYPLAL1 LCE6A IPO9 ALDH7A1 MCM5 ATRX MTCH2 VARS1 RNF25 CAT RPS11 MTPAP NPM3 KLHDC8B P4HA1 HDAC10 PANX2 SREK1IP1 ERAL1 KRT6A RAN FGFBP2 CPM LIMD1 SLC16A1 IPO7 PDIA6 PFN2 XXYLT1 CCNT1 GPX1 SNX5 CAPZB LBR UQCRC1 ALOX12B RPL21 CKAP5 HNRNPD NCCRP1 RPL9 TMSB10 PTPN1 DPM1 SMARCA4 CPT1A HAT1 RANGAP1 ATP5F1A ATP5F1C RPL17 NADSYN1 CTNNA1 CPSF7 A2ML1 RCN3 PTPN11 GNL3L HAUS6 FKBP8 TSLIG3B PSMF1 SF3B3 FBXO30 RBM33 GOLIM4 DDX59 CBX3 SLC25A13 FAU TM9SF2 SIRT5 ATOX1 RPS6KA4 TUT4 CPPED1 HSPB1 GTF2I POLD2 ATP13A1 KRT2 TPR ARPC3 INF2 SLC3A2 CTNNB1 PLEKHA2 RBM14 MTHFD1 ARL15 RTRAF GMPPA WARS1 NUDT4 ADI1 S100A11 SMYD5 OSBPL10 LARP4 PTPN23 SNRPB2 RNH1 XPO1 UBXN1 LAMC1 EXOSC4 RPS28 PSMB5 HSD17B10 SORBS3 SLC25A11 RPL37A KBTBD4 PABPN1 ACTR2 KRT13 RPS13 RBM28 RPL34 CAPRIN1 SF3A1 GBA1 SPTBN1 USP15 UBFD1 CANX HERC4 NRGN SNW1 HNRNPA2B1 VDAC2 CCT3 SHC1 SEC16A FLYWCH2 CCDC6 RPL15 TPI1 PSME3 PEF1 KLK5 STAT3 SERPINA12 DCTD LMNA RPL10 ANKLE2 GANAB RPL28 SEC22B EYA4 DECR2 ATP6V1A LRRC47 KIF11 ACP1 MARCKSL1 VIM SPIN1 ALDH9A1 TRIM33 LPP NUDCD2 RBM17 TOE1 LARS1 STRAP RRS1 KRT79 ELP5 SNRPF RANBP1 FN3KRP PPP1R12A FBXO22 TUBB4A PDE3A ALB UBE2M CTPS2 HDLBP MMGT1 RPL11 CPSF6 COPA TRAF2 COL8A1 DNPH1 U2AF1 TXLNG SMAD4 TRAFD1 KPLCE L2HGDH LDHB GALK1 LUC7L LAMB3 CRKL NCAPG RPL10A ILF3 GEMIN4 PSMB4 PRRC2C MTAP CNOT2 TTC4 TTK TRIP13 PHB1 ATAD3B MVB12A TOMM34 FBXO3 PLD3 UBA1 THOC3 INPPL1 COPB1 MSH2 ZNF341 NFKB2 LENG9 NUP153 KIF15 SDHA GPX4 MSRB2 PAPSS1 RCC2 XRCC6 YBX1 AHCY EPS8L2 FHL3 GSR TUBGCP3 MOCOS ATP1A1 CDK5 PRPSAP1 UBR5 COA4 KRT18 EFEMP1 RMI2 TRMT112 JUP AK2 RPS4X EIF5B DIAPH1 TPP2 MTHFD1L BCLAF1 KRT6C DHX36 HRNR MAP2K1 RMND1 RELA DNMT1 HMMR RPL7A IPO5 GMPS PSMC3 NUP43 HSPA8 ITGB1 DBNL RANBP9 EPPK1 NOP58 EIF2AK2 CARHSP1 AHRR XRCC5 C1orf198 PSMA6 ENY2 NTMT1 PPAT RNMT ABI1 MDN1 DARS1 GNPNAT1 FN3K SFN SYNCRIP CALML3 RPS12 PRMT3 TGM5 STT3A ACTG1 LANCL2 PABPC1 NME1 HSP90AB1 HSPA5 PRPF40A FSCN1 RPL30 HOXC10 RPN1 UMPS MAP4 TUBB8 ECM1 CAV1 LGALS7 AMMECR1 RPL23A AHCYL1 SEC61B NUP160 TFB2M ARHGDIA TGM3 RPS29 PEBP1 DNAH5 CUL4A MED31 RPS16 FDPS COASY S100A2 PABPC4 PFDN2 GTSE1 PSME3IP1 OGFR SSR4 ARFGAP1 CLTC MAPK1 ZC3HAV1 EXOSC2 DCAF7 PPIL2 NONO IVL RPL31 CEP44 MID1 KIF4A RPL5 KRT8 SLC25A10 SNU13 FAM120B DUSP12 BAG3 KPNB1 RPS18 MRC2 AKAP8L FBXL18 PSME1 ARF5 APOBEC3C TGFB1 DSC1 FADS1 YME1L1 SLIRP PSMC5 RAB14 GEMIN5 UBTF EEF1G CKAP4 RBM22 ADSS2 COL16A1 CNN2 MRPS11 HDHD3 FASN NUP155 PFKM HSPBP1 OGT TIPRL PRSS56 PFKL RPS21 SEPHS1 NRDC BLTP1 MARCKS NUDT16L1 CLIC1 PRPF38B GSPT1 ATXN7L3B LIMCH1 MYO16 EIF2S1 SERPINB2 SNRPA1 LIN7C RTN4 ACBD3 ALOXE3 SF3B4 RPL4 RNPEP PLAA MRPS22 ALYREF RTN4RL1 KRT80 NEDD1 SPCS2 CAPZA1 TFRC SERPINB1 MRTFB ZC3H7B CTSZ BUB1B GOLGA4 GCLC ARG1 PAWR SSR3 SFXN3 CALD1 KRT5 DCD CMC4 TUBB3 SHMT1 PSMB1 PTGES3 SDHB FSTL1 GOLGB1 MCM7 HCFC1 RFC2 NAP1L1 PSMD5 DNAJA2 UBA5 RPS8 SBSN DDB1 NR3C1 ACTR1A MASTL S100A9 SPAG7 BOLA1 RUVBL2 AARS2 LY6D TDP2 TXNRD1 KRT3 GEMIN6 EIF4A3 MID1IP1 SRSF7 RPS19 HSD17B12 RPS15 PGAM5 SNRPD3 AURKA CNN3 KHDRBS1 AIP FUBP3 EIF4E UCK2 GBE1 MYBBP1A KIF22 UBAP2 YWHAB COX17 MTCL1 NUP88 PFDN4 GYS1 CCT7 GOLPH3 CACYBP CTPS1 RPL8 TFCP2 RPS20 ETF1 HAL PSMA1 SPC24 SPART RPS9 TUBA1A RASA3 PBK CHTOP GNL3 FBXO21 SRP68 SERPINB12 TPP1 MAT2B DYNC1H1 ALDH16A1 CNBP CAST CDC20 CARMIL1 RELB IRAK4 RAD50 EEF2 FREM3 STMN1 TMPO HECTD1 IMMT PARP1 CTSD ILF2 TAF10 RECQL HNRNPA0 RNF135 UBE2S PGLS CAD PGK1 PDHA1 TECR THOP1 PEX7 FXR1 RPN2 UBAP2L LASP1 PELO FARSB DDX24 TMEM209 PLS3 EFHD2 BANF1 TMED9 SACK1D ANXA1 FEN1 PSMC6 DDX21 METTL24 TAGLN2 ZC3HAV1L TBC1D15 PARK7 BCAS2 SNRPD2 TNPO1 PCBP1 HAX1 CAND1 HSPD1 KRT85 TRIM25 LTF VDAC3 PRMT5 RPS27 DEK ATAD3A RPP30 EIF6 STK38 SH3GL1 ACSL3 MYL6 BASP1 TMED10 CCT2 PC CDA BAG2 CMBL H1-10 AIMP1 RSAD1 MAF1 SOD1 GHDC RPLP1 AGRN TBC1D4 MRNIP PPM1G MACROD1 PLIN3 MTA2 CALU ITPA CDK6 RBBP4 DSC3 MYH9 PDCD4 PNP LAMA5 ATXN10 HNRNPH1 GGCT RPL19 SNX1 FTO H1-5 RLIG1 PITHD1 PRDX1 PPA2 BET1 RBBP7 LRRC40 RWDD2B PSMG1 TXNL1 SCRIB PYCR3 EDC4 DHX15 P4HB KPRP LEMD3 EMC10 KRT14 CPNE3 BOLA2 CWF19L1 CARM1 VPS28 INPP4A HROB TIGAR PRKAR2A NASP DUSP14 SEMG1 LCE3E NCDN FSTL3 PFAS SKP1 MAT2A C1QBP USP24 CSF2RB RPL38 TTL CSK RPL18A SLC25A1 ANLN SMARCC1 CHD1 AFAP1 TUBB6 PKP1 CCT6A ABCF1 LARP1 NUBP1 NADK2 GAPDH DCTN5 SERPINH1 KRT10 PRDX6 IDH3B HPRT1 CPNE7 MYPN KRT7 PPP6C NUP188 FABP5 CLNS1A TRIR CCT8 PTBP1 HLA-C TSGA10IP DENR MAP7 RRBP1 MDH2 HSPH1 PCMT1 RNF126 PRDX5 CCT5 RPL22 PICALM ELOB FRG1 DNAJC13 CDK2 BLMH PPA1 PCBP2 SLC22A13 LUC7L2 PITX1 UBA6 DPYSL2 PPT1 SEC23B TRAP1 CIAO2B TBCC PRKCI DUT DNAJC10 GAPVD1 G6PD CRCT1 EEF1A2 S100A8 GCLM RFC4 LCMT2 RPL7 SIAH1 RPL13 CRTC1 SLC7A5 PDCD2L DHCR7 PALLD CSTA MAGED2 KRT78 COPB2 SMAP1 NHERF2 OSTC CCAR2 HSPA2 PFN1 H1-2 GGH KTN1 GFPT1 GDI2 SEC13 IFI30 SHTN1 XPO5 DNAAF5 ZC3H15 KRT25 HUWE1 LYPLA2 CHAC2 SMARCE1 LDHA EWSR1 TWF1 TCP1 GART HNRNPH2 GRHPR PPP5C HNRNPAB PLBD1 ACTR3 RPS3 CNP RAVER2 SERPINB10 DCTPP1 PSMD9 HEXIM1 HSPB8 SKA1 RCN2 ASB12 MPG ADAR RTN3 PPME1 YWHAZ CALML5 PCLAF POLDIP2 RANBP2 YOD1 PRPF19 KRT23 U2SURP TXLNA NUDT5 METAP2 ANP32A YBX3 RBM3 NDUFS7 PLPBP NR4A3 ITPK1 IRGQ PSMA5 CAVIN1 IQGAP1 CRNN CISD2 NT5DC2 IKBKG LRRC59 NEU2 DNAJC7 CSTF1 PRKAA1 REL LYNX1 NFKB1 SART3 SERPINB3 MGAT1 CHEK1 HSPA1B ACACA PRDX3 NYAP2 WDR74 DDX46 NOLC1 LARS2 TUFM TUBA4A CBR1 SUGT1 CASP14 NEK9 PRPF8 AP2A1 TUBA1B EXOSC3 SLC25A22 NUDC CKB LCE3D ID1 BZW2 CHORDC1 EIF3I BPNT1 MDH1 CPA4 TKT GMPPB NFU1 MRPS12 METTL21C USP9X RAB21 RPL6 NUDT8 BST2 SOAT1 RARS1 ADSL PDIA3 ATP5F1B KIF2C PRPS2 AMMECR1L NPM1 SLC25A3 TIMM50 SLC2A1 C8orf82 AIMP2 SLC35E1 LANCL1 SLC25A12 HDGF CD2AP KRT75 HSPA9 TTLL12 PIK3R2 ATP11A KRT19 MYO3B METTL2B TBL2 LRPPRC BID CIAPIN1 ATG4B DCK FBXO31 ATG3

Column: 41598_2019_43010_MOESM2_ESM.xlsx-Proteingroups_METTL21c-Gene_names
Caption: Dataset 1
Genes (1409): PSMD3 C1QBP TAGLN2 ACTR2 PPFIA1 FASN NONO FUBP3 KRT19 HAL PABPC4 SLC25A5 ALKBH4 TRIM47 DLGAP5 GEMIN5 ERBIN NUFIP2 COL1A1 RTCB TMEM165 YOD1 WDR82 PAICS DMPK NCCRP1 RPL35A WDR26 MCM7 ASPH MCMBP RPL9 SNRPF DNTTIP2 GANAB DYNC1H1 TBCB ENO1 FPGS ACACA MCM5 NACA PGM3 EIF2S1 PGLS NADK2 PLS3 NEK6 NARF TCOF1 SFN LTF FGF2 ALDH9A1 RPL28 PPP1R12A LPP NEK9 EFEMP1 TKT LARP1 PCM1 CAD MAT2A TLN1 PLK1 RPL32 RPL13 LRRC40 TRMT1 SERPINB10 TRAM1 DIAPH1 NUCLEOLIN TGM1 YWHAG TXLNG RIMOC1 RSL1D1 LRRC47 KRT1 GOPC SMNDC1 EIF5 CDC123 UBAP2L TSGA10IP DDOST OSGEP RPL38 LYPLA2 RPL18A HNRNPH1 SNRPD3 PDE3A NR4A3 WARS1 SAMD11 MCM4 HSDL2 RPL17 BCAS2 RPL21 TIMM50 DIPK1B LY6G6C TPD52 ECE1 CSF2RB AMMECR1L FTO RAB3IL1 THOC3 FBXO21 UQCRH LRRC17 PPME1 ATP5MG OPTN KLK10 KIF2C ZNF281 UBL4A KLHL21 FN3K MVB12A FNTA PTDSS1 PALS1 UPP1 S100P KIF2A IPO5 CPNE3 LGALS1 MOCOS KRT10 QKI NASP TMSB10 RPS25 KRT16 PANX2 TBL1XR1 TDP2 ACTN4 LAMB3 DHX36 DDX46 ZC3H15 INPPL1 LSM12 ELOVL1 PSMB5 PTPN23 KLK7 TXN RPL29 SERPINB2 PRPF6 RARS1 CYC1 GSPT1 ELOC HRNR MRPL14 ACTR3 LYZ RPS9 SERPINB8 RPL5 PYCR3 ATRX MSRB2 PDXDC1 COL16A1 FHL3 PAPSS1 HLTF DNAAF5 KRT3 CYP51A1 PLCB3 STT3A UBR4 MSH2 GMCL2 PCNA DNAJA2 VIM KRT5 S100A11 TOE1 RPL7 BID RECQL NUDCD2 NPLOC4 CPSF2 MDH2 FUS YWHAQ MITD1 SLBP FTSJ1 MRTO4 ANKRD39 UMPS EXOSC7 CALU GTF2I LIN7C TTLL12 DNAJC7 OPA1 PCBP2 HSD17B4 RFC3 KRT80 ITPRIPL2 APEH DSTN SAMM50 ATG4B TIGAR NEDD1 LDHA TRAFD1 SEH1L GNB1 P4HA1 PSME3 SMAP1 DUT HOXD3 GJB7 PSMA3 MRPS22 CCN1 KIFC2 CANX NUDCD1 PFDN2 TK1 H1-5 RUVBL1 LGALSL SLC25A11 NUFIP1 DDB1 THOP1 AHNAK KRTAP13-1 DSG1 GLYATL3 GCLM TRIM65 KRT85 CNOT9 BOD1L1 RBM14 VPS28 CIAPIN1 TARS1 SLURP1 SLC16A7 SETD9 CENPM PFDN6 MYL6 RPS8 BBX TBCC SF3B6 CAT CRTC3 HDLBP JUP RPL27 NDUFA9 S100A8 ENY2 NCAPD3 GAK PHB1 TNPO3 TBC1D15 SLC25A6 NPM1 CDC20 POP4 C1orf198 CREG1 RABGGTB DCAF7 PSMC2 HNRNPAB SGPL1 PGAM5 MCTS1 BAG5 MT-CYB SNX1 CRKL RPS6 HEATR1 MTPAP TEP1 RPLP2 C2CD2 HEXIM1 SEC24C PPA2 ATP5F1C OSTC COA4 CEP170 HDAC10 GHDC SF3B4 CDK2 BANF1 HUWE1 SH3PXD2B DDX21 PFDN5 SSR3 YWHAB ASF1B KRT7 TRIM5 LYPD5 CEP44 TEAD3 EMD RPS18 XPO1 EIF2AK2 PCMT1 PPP2CB CDA SERPINB12 PSMD9 COASY A2ML1 UQCRC1 SEMG1 CCT8 GGCT QRICH1 WNK1 KRT6A POLD2 TSLIG3B AIFM1 COL5A1 PEBP1 MAPK1 MAGED2 GBF1 CCT3 RFK USP5 SCAMP3 BLVRA GAPDH ERLIN2 PRDX5 NAP1L4 PSMA2 MS4A14 RPS6KA4 SF3B3 DCUN1D5 RAVER2 MAT2B GBE1 SDF4 DHX9 NINJ2 RTF2 DCTN5 PRDX1 HSPA9 LYNX1 CIAO2B TXNL1 MTAP BAG2 SMC4 AIMP2 LANCL2 RAB14 SERPINB3 TTK ARMCX3 HOXC10 RAB21 ARHGDIA ALDOA DNAJC11 ALDH1B1 EBNA1BP2 GDI2 ERBB2 PDLIM7 LIMA1 AIMP1 AHCYL2 ASPRV1 EFCAB5 PHF5A TCF12 TGFB1 RBBP4 OBI1 RPS5 MCRIP2 RELB UBTF PRKAA1 GEMIN2 TNPO1 PDCD5 AFG2B PRPSAP2 PPP6C CGA WDR75 EEF2 LYAR SH3GL1 RBM3 IPO7 NCAPH OGFR CHTOP SMARCA5 SLC1A5 SLC16A1 PSMB4 KARS1 ANAPC7 GMPPB CFL1 UEVLD SNX5 YBX1 ADI1 PPP2R5D IMPDH2 GNB1L ALDH16A1 ELAVL1 TXNDC12 MTHFD1L LAMC1 MTHFD1 EEF1G NUP107 BCKDK PSMF1 DOHH PHB2 SEC24A GNL3 MCCC2 SLC16A3 EWSR1 ACBD3 LGALS3 ERAL1 PALLD MOCS2 TANC2 KRT23 ANXA1 IGFBP7 LCE3D FABP5 ITPK1 IPPK ATP2C1 HNRNPM MTCL1 ABI1 CCT4 HSPH1 MYH14 LMNA CTSC PDK2 FANCI DCTPP1 PCLAF FBL RELA PTBP1 LY6D KPNB1 NRGN RFC2 PUM1 KIF11 SFXN4 SLC35E1 PIGN PFAS REL OSBPL10 PLP2 EDC4 PLPBP GOLGA4 YTHDF1 PARK7 PDCD2L RPS12 CSTF1 CAMKMT HPRT1 SHTN1 TSG101 ILF2 AGAP3 PPL NUP205 SCRIB PAXX NUDT8 CPNE7 RUVBL2 HDGF OGT HNRNPD KIFC1 MKRN1 TCEAL4 USP9X SPAG7 PPA1 CCT6A BUB3 CPA4 TRAF2 TUBA1B FKBP8 RCC2 SNRPD2 SLC3A2 H1-10 DHX15 TGM5 IPO9 TYSND1 SHC1 LBR BCCIP CALCOCO1 RPL6 ATOX1 STT3B CNN3 SCD SPTBN1 RPL30 KRT2 UCK2 MZT1 KLHDC8B PSMB3 KRT86 RPS15 CAND1 PSMA4 SMARCA4 CCNT1 SAMHD1 IDE UBR5 CHRDL1 S100A9 RPS29 CTNNA1 CACYBP RALY CPS1 NCAPG HNRNPL RPS21 DCD MRPS17 POLR2B ESYT1 CTDSPL RDH11 SKIC8 TRIR VPS37B KIF23 RPL36 EIF5B METTL21C EIF3D EIF4EBP2 TUFM RTRAF KRT13 RBM22 CD320 ACP1 BZW2 CAST MAPKAPK5 PCBP1 KRT6C PSMC6 LUC7L2 NACC1 NDUFS1 HSPA5 FSCN1 FAR1 PRMT3 LSM2 TMA7 RNGTT VARS1 PARS2 LDHB TUBGCP3 PKP3 GCAT PRKDC ABCD3 RFC5 PCID2 GIGYF2 SOAT1 FLG2 TMED9 GSPT2 BLMH CCT5 NOP58 TUT4 CDK5 SNRNP200 FERMT2 CAPNS1 AFAP1 CDC42 TUBA4A HMMR FAM120A HSPA2 ARGLU1 RAB7A HNRNPA0 GYS1 RTN4 LGALS7 MET PAPSS2 RBPJ ARPC1A CPSF6 RPL15 TRIP13 UBE2L3 AMMECR1 ITGB1 ARG1 GTPBP1 SPCS2 ALG1 KLK5 C19orf25 SNW1 MASTL PSME1 PABPC1 ACSL3 TARDBP EPRS1 PPP5C KRT8 BAX RNH1 TPP2 TBL2 HADHB DNPEP RPS19 EIF4B KRT4 AIP RPS24 FAF2 PARP1 XRCC6 UCHL3 RPS23 ATP1A1 GPD2 DSC3 CPM IGF2BP1 PRPF8 AKAP8L MID1IP1 NCAPD2 KRT6B ATP5PO TM9SF2 NTMT1 RWDD2B RPL31 ATP13A1 FDPS DBNL MDN1 LCE6A HAUS6 UBE2M HSPA1B PRKAR2A PTPN1 PAWR MRGBP CHEK1 AFG3L2 KHDRBS1 MAP7D3 RACK1 NDUFB4 SLC25A4 U2SURP CHAC2 SYNCRIP PDIA6 HSPD1 CTSD GIPC3 WRAP73 ATAD3A EIF4EBP1 CPT1A PSMA5 CDK6 HSPB1 RIPK2 EYA4 MACROD1 SLC25A10 NFKB1 EMC7 SRSF7 MVD TBC1D4 ZNF507 RANGAP1 CTPS1 GEMIN4 UBXN1 MAP4 TAP1 MYOF TCP1 AK2 SMARCC2 HCFC1 SF1 OR5AC2 TUBB8 VDAC2 ANLN CLIC1 RPS7 CORO1C XPO7 TUBB6 PRKCI PPIL2 KRTAP13-2 C12orf57 AAMP ROMO1 IDH3B GSR KIF26A DZIP1L MEMO1 PFKP PRRC2C RPL10 ALOX12B NLE1 FLG XRN1 STRAP SLC7A5 SEC13 FBXO22 NFKB2 CSTA CALD1 TPI1 KRT18 MDH1 ADO ANXA7 PRDX3 UBA6 DNAJC2 MT-ATP6 OTUD5 CHD1 FLYWCH2 CAPZA2 GDPD3 NUDC AGRN KIF4A ALDH18A1 PPIH HNRNPF CALML5 RAE1 RCC1 TTC27 TPM4 PRDX4 NDE1 C2orf69 HIVEP3 DARS1 DDAH2 TIPRL HAT1 FEN1 CAMK2D BAG3 LASP1 FHL1 COPE OXA1L HAX1 RRM1 GFPT1 CSE1L PSMB2 FBLIM1 SRPRA SF3B1 RPS28 PKP1 TXNRD1 ACAD9 MAML1 PDE12 DDX20 HSPB8 PTTG1 ELOB PDHB AHCY CLTC RPS27L LIMCH1 SPART TUBB4A NT5DC2 NYAP2 DLD RPS11 ATXN7L3B COPB1 MAPK1IP1L GLRX5 BAIAP2L1 ELP5 RCN2 MYCBP2 RANBP2 LCMT2 CTPS2 AKIRIN2 RPLP1 LRRFIP1 HNRNPUL1 ADSL VDAC1 EIF4A3 PFDN1 GSTP1 CTBP2 IKBKG CKAP4 GRN DHX30 RRBP1 CARM1 TUBGCP2 YTHDF2 PIK3R2 RPP30 RNASE7 DDX59 ERF SMARCC1 ITPA NPTX1 FIBP EIPR1 ACTBL2 AZGP1 RPL19 EGFR CEPT1 COX4I1 KIF14 PTGES3 NAP1L1 POLR2E PPM1G SRP19 SDHB SFXN3 RPS27 PBK PABPN1 VBP1 ARFGAP3 PLA2G4E DPYSL2 DNAJC9 UBD COX17 EFHD2 DLAT CDC42EP1 CCDC152 POF1B PANK4 CCDC6 UBA5 EXOSC6 RNPEP C1orf174 CASP14 IVNS1ABP LMNB1 SNRPE FARSB FBXO30 RNF25 ATG3 DSC1 ATAD3B TACC3 DDAH1 S100A14 RICTOR SLC25A1 FAU MYH9 CKB SHKBP1 GGA2 POLDIP2 RNF135 PSMB6 COL8A1 MMGT1 TGM3 EIF3F G6PD NCKAP1 CDKN2AIP ARL1 IGF2BP3 PRPF19 PSMC5 SMARCE1 CNBP EXOSC9 SEC61A1 SKP1 RPS3 ABCB6 KRT78 MRPL4 SMC3 RPL22 DNMT1 APOBEC3C PRC1 SPAG5 IVL GEMIN7 ILK ZC3HAV1 LANCL1 AP3D1 MYBBP1A CAVIN1 DUSP3 C1orf35 RNF115 PLD3 PIGR PSMA6 KRT15 DTYMK NRDC UBR7 AP3B1 ARHGAP24 KBTBD4 HSD17B10 ANKLE2 AAR2 SNX6 HAUS7 GCLC BOLA1 DCXR PLBD1 ECM1 EZR TOLLIP DCTD DNAJA1 DEK ERH KRT24 ALDH7A1 RPN1 FAM120B C8orf82 PLAUR RAVER1 GART TRIM25 HSD17B12 ALYREF RBM25 GCDH TTL PPP2R1B LRPPRC PFN1 CNOT10 SEC16A NSUN2 GPX1 PIK3R4 NR3C1 HECTD1 RBBP7 CBX3 NUP155 PDCD4 NOL3 DNAJC10 DECR2 HDHD3 COPA SEC24B NUP160 CHD4 CALML3 DBN1 CSK TTC1 LRRC1 DPM1 PPIL6 SLC25A3 NDUFA13 KPLCE SRPRB PUF60 MARCKS CARD14 SUPT16H PPAT SOCS1 UQCRC2 SSRP1 PSMD2 PLEKHA2 HADHA NFU1 SRP68 U2AF2 UHRF1 NDUFA8 RBM28 AHNAK2 NDUFS7 PUS1 SEC23B RPL18 ARPC3 TTC4 LMNB2 TRIO IMMT CNOT7 CSTB POLR1D MYPN UBE2C LUC7L RPS16 NSUN3 CKAP5 G3BP2 GSTM3 AKAP9 RPL34 KRT25 NCDN ERO1A NOSIP RPL12 ATP6V1A KIF22 SART3 NAGK CAV1 COMT CHORDC1 CCT7 CDC5L RPN2 EEF1A2 RPL23 CHKA MTA2 SNU13 RPL14 GTF2H3 KPRP PSMC3 SRP72 CARMIL1 SREK1IP1 PPP2R1A TSR1 SNRPA1 GSDMA PITHD1 EXOSC4 SKA1 RO60 TRIM28 PSMB1 USP15 PSMA1 SLC38A2 DENR CLU TMA16 TAF10 PDS5A VCL METTL2B GPX4 PRSS56 HEXD RAB40C ADSS2 MAP2K3 RPL4 MAP7 ATP5F1A SIRT5 STARD9 XXYLT1 PRPF31 EMC1 TPR ABCF1 PRDX6 XPO5 GTPBP2 FN3KRP NUDT16L1 FBXO31 RAN BOLA3 CPPED1 KTN1 RPS4X BUB1B CSRP2 PIP SIAH1 NEDD4L TELO2 MMADHC BOP1 SOD1 YRDC MRPS12 KRTAP3-2 USP24 LPL EEF1D EFCAB6 SEC22A SSR4 GOLGB1 CAPN1 INF2 STAT3 GLRX ATP5MK PRPSAP1 GTSE1 LRRC59 ESYT2 UBE2A SERPINA12 PDIA3 LARS1 RUFY1 TUBB3 KRT31 FRG1 ATP11A TRAP1 HNRNPA2B1 CAPZA1 SFPQ NEK7 GNL3L PHEX MFSD6 MACROH2A1 CLASP2 STAT1 SLC25A12 SLC25A13 ALOXE3 ARF4 TMPO HSP90AB1 PELO KIF15 RPL11 SPTLC1 MSRB3 PNP GOLPH3 EVPL PRDX2 MOCS3 KRT9 USP10 RPL23A PLOD1 ZC3HAV1L WDR74 RAB18 SMC2 CD2AP PPIA PLAA SBSN RPS20 MTCH2 SCCPDH DNAJC13 AKAP12 CNP NUDT5 RPL37A GRB2 CHMP1A NAF1 LMF2 NME1 SACK1D HNRNPH2 CAPZB LSM14A HMGCL XPOT COPB2 ATP2A2 TMEM263 SMYD5 SRP14 TXLNA LYPLAL1 RPL8 SFXN1 SLC2A1 SEC61B YBX3 UBAP2 CCT2 KRT14 RACGAP1 PFKM PTPN12 TRRAP RPS14 CORO2A C19orf33 TUBB2A DDX1 TWF1 CNOT12 HMGCS1 RPA1 METTL2A NUP88 DDX41 LAMA5 PSME2 EPPK1 PEF1 CNBD2 AAMDC RPL10A GRHPR SEMG2 SUGT1 HSPA8 RMI2 NAPRT PFN2 HSPBP1 EIF2S2 RNF114 RBAK DHCR7 DDX17 SDHA QTRT2 FBXO3 GOLGA2 NPEPPS FBXL18 LAS1L PPT1 NEU2 XRCC5 ABCF2 DIAPH3 MRPS11 MPG SMAD2 TRIM4 S100A2 GSK3B CISD1 LAMP1 ATP5F1B NUP93 RAB5C GLT8D1 PWP1 RNF126 PTPN11 IQGAP1 GLRA3 CRNN RNPS1 PGK1 KHSRP PTRH1 ADAR FXR1 CNN2 TFRC RPL24 SPRR2G PEPD PRPS2 UBA1 ACTG1 GMPS KPNA2 SPTBN2 EIF2B3 RPS13 CARS1 PFDN4 AURKA STK38 BOLA2 TECR IBA57 RPS3A DERL2 SET VRK2 CHCHD3 PDHA1 P4HB EIF6 ALB CCAR2

Column: 41598_2019_43010_MOESM2_ESM.xlsx-Proteingroups_METTL25-Gene_names
Caption: Dataset 1
Genes (1719): ZFP91 SPECC1 METTL2B SACK1E COX17 DTWD2 NR2C2AP MRPS14 CISD1 PGM3 TRIM14 HSPA5 RANGAP1 PC ZSWIM8 CNGB3 CAMSAP2 HCFC1 KTN1 MELK MSRB3 UBE2O KIF15 TNRC6B FASN DNAJC2 GGCT RPL34 PFKM EBNA1BP2 FGF2 OR11H4 GEMIN5 ABCB7 ZC3H12B USP5 PGLS HNRNPF SLC25A11 MYPN TRMT112 CD2BP2 MRNIP MAP2K4 TUBB NAP1L1 TEPSIN TANC2 SORBS3 CD2AP BAG2 TANC1 PAWR CEP72 FAF2 S100A6 PDCD2L CSTB RPS6KA4 CIAO2B BAG4 ATP2C1 CARM1 LMNA SCRIB BZW2 COPS6 DOCK7 CALD1 PITHD1 SMARCA4 RPL18 RANBP2 LRPPRC PABPC1 COPB1 DCUN1D5 CALML5 CSE1L RUFY1 RAB3GAP1 FBXO22 AGMAT KRT4 VBP1 HERC2 TFB2M KRT18 OGFR SLTM USP9X CSF2RB CCS PUS1 PDRG1 VIM WASF1 ATXN2 PRMT3 GATAD2B MYH3 DHCR7 GGA2 TTN BCL2L12 ARL15 RPL10 HEATR3 PANK4 CAD ATG9A INF2 PSMC4 APIP NUDCD2 KIF26B NFKB2 PRPSAP1 FABP5 DDX24 STK38 CFL1 LRRC59 NUP155 RPL6 NDUFA5 ATP8B2 GIGYF2 CASP6 PCMT1 KRT16 KRT77 EMC1 IPO5 TARDBP MKNK1 GANAB NCAPH PI4KB JUP AMMECR1L CXorf38 UBLCP1 COPE UBA5 PKN1 KRT5 HNRNPA0 SDF4 TIMM29 CUL4A S100A9 ATP6V1B2 RNPS1 PIK3R4 ALDOA EIF2S1 BUB1B TRIM28 GTF2I DLG4 PABPC4 TIMM13 RMI2 MAP4 SETMAR NIFK CNOT12 COA7 CCN1 COASY ZNF281 NCKAP1 TUSC1 HNRNPM PEX1 CLTA SHTN1 SLC16A1 PLEC BCL10 EDC4 CLASP2 RPL17 ITPA TEX30 CCT3 GPBP1L1 ABI1 CHEK1 RTCB CHD1 SYNCRIP ALDH16A1 TCOF1 CPM ADAT2 PSMD14 PALLD NUCLEOLIN CNN2 SPR TPM4 CEP135 TAB2 GLRX RCC1L GMPS PCBP2 UBTF ADO GAPDH LPP ZNF598 USP10 GPX4 POLD3 G6PD ID1 NCAPD3 HOXC10 RPL4 BOLA1 RPL38 CPPED1 IGFBP4 RAB18 MTSS2 TRUB1 TSN RELA OTUD5 GPD2 CACYBP DPYSL2 VDAC3 SART1 SRRM1 DNPEP DCTD NHERF2 CKAP4 STAT1 RSAD1 METTL21C ATP5PO NEDD1 SFN SSX2IP ALB GLMN KRT9 PRDX3 CEP55 MRPL14 PFDN5 CCDC50 COPA CAPZA2 CSK NCAPG SLC7A6OS NFU1 NPM1 MRPS31 HSPA2 PADI1 GSPT1 PDHA1 PDLIM1 RPS18 PGK1 MRPL18 TNPO1 NIT1 ANAPC2 RNGTT TAP1 HNRNPA2B1 TRIM65 ATG4B SART3 FNTA SFPQ CLTCL1 ZNF438 NIBAN2 MID1IP1 SLC16A7 MRPL17 HLTF CDC5L QKI PRMT5 SNRNP200 CARMIL2 VASP NPTX1 CCDC28A HGH1 FAR1 YPEL5 TUBB8 ATP13A1 SEC16A DUT DHX15 PAIP1 PTRH1 TIPRL INPP4A NACC1 TMEM184B TGFB1 MPP7 PLD3 TSEN2 ATXN7L3B KCTD3 SKA3 SPTLC1 HSPB8 ELOB AAAS PAK4 LRRFIP1 CDC20 RPL15 THYN1 RUVBL1 PRRC2A ALDH1B1 AMMECR1 EIF2AK2 ARL3 FLAD1 TRIM5 SMAP1 GGNBP2 KIF14 CCT6A HSPA8 POP1 HADHA MCM7 PLEKHA2 DYNC1LI1 IRAK1 FN3K RPAP1 CCNT1 AP4B1 ADI1 FTSJ1 RBM17 KDM1A IFI16 PHB1 RPS28 NFX1 VPS37A IMPDH2 AK2 ESYT1 DDX21 ATAD3A P4HB FKBP8 MYBBP1A AARS1 GOLGA4 GATAD2A PPP2R1A RWDD2B BPNT1 OXA1L CORO1C IVL C8orf33 CDC26 EMD UNK MTCL1 EHD2 RPL9 DDX19A UBA6 CAPZA1 AURKA UBAP1 SSU72 KRT7 PKP3 C1orf122 SEC23A SUGT1 SNAPIN BOD1L1 RPS12 ALG1 ANKRD17 AAMDC IBA57 WDR74 NEMF KNSTRN GAPVD1 HEXIM1 MAP7 RPS6KA3 RPS13 FBL LARS1 NARF SIAH1 NUP50 FUBP3 UBR4 PRPF19 MEMO1 DCAF16 TEDC1 CAMK2D ELAVL1 RRS1 C1orf52 PSMD9 KIF2C COLGALT1 CDC37L1 SNX6 FANCI MAT2A CCT8 KRT3 COPB2 PBK CCT7 RPTOR EPRS1 COBL SRP68 ZC3HAV1L EXOSC4 AHNAK HMOX2 EEF2 PDIA3 MVD TPR RPL31 HSPH1 RASSF7 FTSJ3 CHERP SRP14 RAB5C ACTMAP CDK5 ABCE1 MSN RPS16 OTUD6B GCLC ARNT ELP3 VAPA PRKACA NEIL3 SSR3 CPS1 DSTN GCAT ZFR PPAT SMC4 ARF4 HUWE1 H3C15 DNAJC10 NDUFS1 RPAP3 NUDT4 TRAFD1 PCNA DSG2 MTHFD1L RFC4 EGFR OSBPL9 STIP1 NUBP1 FOXK1 MOB4 CISD2 G3BP2 SUPT16H RIMS3 PDXDC1 SON SETX CHCHD3 TUBB4A LSM12 MSRB2 NASP HAUS3 PPME1 SNRNP70 SMARCE1 SRPRA LANCL1 SEC23B CRTC3 CCT4 LIMCH1 FERMT2 ARID4B WDR75 CPNE3 RTRAF MTAP UBR7 AFG2B KRT78 FLII EPPK1 NUMB ISCU ABHD16A RPS8 DENR RPS24 MAP2K1 CUL3 SEC24B XPOT FN3KRP REL SDE2 CALCOCO1 ADSL MFF MYH10 MRPS7 WDR1 TCAF1 ESPN IRF2BP2 PELO PIK3R2 GSTP1 SNRPD2 MRPL44 LYPLAL1 SNW1 RPS3 BANF1 KRT13 CARD14 PFKFB3 RPS19 PSMD1 NCDN AHCY RPP30 RPL29 PCM1 GFPT1 PLK1 DCTN5 MRPL2 PARG METAP1D SREK1IP1 P4HA1 HADHB BICD2 H1-5 SPCS2 SF1 POU2F1 TRIO SLC7A5 MLST8 RNF40 RDH11 MTHFD1 DNPH1 TCEAL4 MTA2 CPSF2 FARSB PDLIM5 RCN2 NFATC3 NOSIP AMPD2 RFC3 VPS51 TRIM33 MCCC2 QTRT2 MARK3 AGRN OTUB1 NOP58 EXOSC2 NBN PSME3IP1 YWHAQ PAXX PSME3 SLC1A5 RAN SRGAP2 EXOSC1 FHL3 NME1 PDAP1 CRIM1 UQCRH MRPS23 ANXA1 MRPS17 TOE1 MID1 MRPL57 SRD5A1 HMG20B MRPS11 MAPK1IP1L PPP6R2 CLNS1A PABPN1 UBE2L3 DLD PFN1 CHD8 RIN1 MRPS12 ADK KIF11 LETM1 CDK4 SERGEF TP53BP1 ALYREF EEF1B2 NOTCH2 MRPL27 QSER1 NRDC TOR1AIP1 BAX PAPSS2 DLAT RAD54L GMIP YRDC MISP EEF1D PFKL DNAJA1 NSUN2 ATP1A1 CAPZB YTHDF2 ALKBH4 ATG3 IGF2BP1 EEA1 ZNF618 DMGDH DLGAP5 AFG2A ACP1 GATD1 TANGO6 EIF5B SSR4 BOLA2 MIGA2 MIF USP11 EFHD2 HERC1 UTRN MRPL15 IGF2R AKAP13 NDUFS6 XRCC6 RPS14 MFAP2 GALNT2 ANAPC1 ABHD3 ANKRD52 NUP153 NKAP FBXL19 CEP44 DNAJA2 TCP1 MAP1S ZYX NCAPD2 KRT10 BCCIP ARFGAP1 GTPBP1 RPS7 ARPC1A VKORC1 MPDZ PFDN1 TTC4 PPP2R2A EFEMP1 CHKA ANLN TSEN34 NOLC1 PFDN6 PCLAF PFAS NPM3 SDHB AAMP SMNDC1 ENO1 USP15 CIAPIN1 ATP5F1A SPTBN2 HMMR ACBD3 NSMCE3 LBR TPI1 MLH1 BID NUDT8 STARD7 DYNC1LI2 ANAPC7 MRPL13 LIMD1 CSRP1 SACK1D TUFM CAPN2 MTREX DRG1 KHDRBS1 RO60 LRRFIP2 POLR2B DDX17 PLEKHA5 MKI67 IMMT NCAM2 TFRC CASP9 SHKBP1 RPL23 DLG5 CLTC UHRF1 DICER1 PRDX1 MAF1 SIRT1 PRDX4 CCAR2 POLA1 RRM1 PAF1 MTFR1L KIF2A PRC1 APOBEC3C MRGBP PDCL PPP6C TUBGCP3 DSG1 MRPL49 VDAC1 OPA1 TXLNA EIF4EBP1 RPL8 RPL30 HPRT1 HDHD3 PXN MACROD1 UEVLD RRBP1 TBC1D4 PRPF8 ERF ZC3H7B SNX5 ZBED1 ADSS2 XRCC5 FXR1 NT5C3B KMT2C USP24 SMCHD1 TUBA4A ROBO1 RACGAP1 EPM2A GPX1 PSMC3 UQCRC1 CCDC6 ALDH7A1 SH3GLB2 PGAM5 RBBP4 PPP1CB HSPA1B TTC1 EIF4B RIMOC1 GOLGA3 TRIM32 TBC1D30 KIF26A MAP4K5 MRPL30 SCCPDH FTO FAU EWSR1 PLCB4 PDE12 KIF24 DCAF7 RPN1 PLPBP PSMC6 DDB1 DCAF8 SFXN4 ATP5F1B WIZ CTNNA2 NDUFA2 EIF4EBP2 EIF2B3 LAMA5 STAT3 SPART ITGBL1 PHF3 C1QBP GRB10 LRWD1 PRSS56 FDPS SF3B5 ACTR2 TBL2 HNRNPDL CLCC1 TFCP2 MTHFD2 POLDIP2 SNX1 IGBP1 PARP1 BAG5 ALKBH5 RPL35 SEC24A SPAG7 RPL23A CNBP DIAPH1 PARS2 SUMF1 CTDP1 CBX3 THRAP3 SLC39A14 CKB KANK2 PSME2 WAPL CAT PHF10 ACSF3 NAP1L4 PRSS21 CTNNA1 NDUFA8 PCCA AFAP1 KRT80 KIF4A KRT2 LRRC47 RPL11 DNA2 EIF2S2 SLBP UBE2C DBNL NUDC RCC1 EDC3 TRIM25 LDLR SRRT RPL22 CSTF1 MTMR2 SP1 SPATS2 YTHDC2 MAP2K3 KIF23 TTL CBR1 VRK2 MAPK8 GYS1 FBXO30 PTPN12 SMC2 MAST2 LMNB2 CSRP2 SPAG5 CHAMP1 SFR1 CASK XIAP DIDO1 USP47 PRDX5 PHKB GNB1L NSUN3 MRPL3 DDX54 DCTPP1 GTSE1 SERPINH1 PSMC1 LEMD3 FSCN1 CDKN2A MADD PSME1 PRPSAP2 ANKRD10 YBX3 LARP7 TMSB10 LUZP1 ERBIN NR3C1 LIMA1 MAPK9 TSG101 RPL18A TAT DNAH3 TSR1 U2AF2 ELP4 RABGAP1 SHC1 SORD EEF1G FLYWCH2 SCAMP3 TPM1 PACSIN3 CNN3 SNRPD3 ZC3HAV1 UNC45A ZC3H11A SUMO1 BASP1 RPL24 SPTBN1 ABL2 SEC24C TARS1 TRNT1 NOL9 ENY2 RICTOR THUMPD3 NT5DC1 NABP2 SPTLC2 MARS2 ARAP1 DUSP3 CENPV DNAJB1 NCOR1 SNU13 SCFD1 PDS5A SF3B1 NFS1 FGD6 WDR81 DARS1 LRRD1 RAVER2 NAA30 CAMK2G NAXE NUP98 KIF22 SPC24 SKP1 RAB14 CNP RMDN3 RFC2 GOLGB1 MCM5 CTPS2 RANBP9 RPL32 RNMT USP19 DUSP12 TRAP1 PAPSS1 IQGAP1 PRKAA1 HDGF RBM28 GSK3B BABAM1 CDC25C TYSND1 TSEN54 MND1 FAM117B SRSF7 TECR RPL7 ARAF HMGCS1 TMA16 MOCS3 MRE11 PDLIM7 CLINT1 HNRNPUL1 DOCK5 TMED8 TMEM209 KLHDC8B PRRC2C TROAP MED31 AIMP1 HSDL2 TMEM201 RUVBL2 FOLH1 IKBKG RANBP1 PTCD3 CCT5 ZNF326 POLD2 SLC5A1 RNF214 HDLBP XPA TMPO CANX TUBB3 TRIP13 MYH2 PYCR3 TRMT2A GCLM MAEA RAB21 TSC2 TSLIG3A FAM120A SLC25A13 PPP1R12A POLK LGALS1 NEK9 TBC1D15 ISOC2 LRRC40 SMC3 DPH6 XPO5 HDAC10 HSPB1 VARS1 CAMSAP1 DYNC1H1 DRC11L PARN PRDX2 CAP1 NTMT1 ANKRD39 TXN PTGES3 TRAF5 FUS PNKD TCF12 DHX36 DCK TACC3 RAMP3 LYZ FAM76A CPT1A MYL6 FHL1 MRPS22 MAPT RTN4 KRT14 RPP38 KSR1 CMBL HSPD1 FBXO21 MRPL28 FKBP4 POLR1G RAI1 TXNDC12 TPP2 PSMD2 AKAP8L CRKL EIF1AD LRP1 ABCD3 TAF10 DNAJC7 SETDB1 PPIA CTPS1 LCMT2 SH3BP4 EIF2D UGDH SLC2A1 MOCOS TRMT1 HSD17B10 PFDN2 IDH3B MRPL23 SLC25A5 ABCF3 DCTN2 STK26 SRSF9 LDHA UPP1 RGMB SRP72 MARCKS TELO2 SPAST RPL5 AARS2 WDR73 SUPT5H PPA1 DDX1 HIGD1A MYOF PUS7L DDX46 TIMP1 RABGGTB TK1 NAE1 AKAP1 SPDL1 SSRP1 ELP2 COL1A1 INPPL1 COIL UBE2M PSMC3IP EYA4 RBM34 CORO2A CLIC1 YWHAZ HRNR CEP170 IPPK STRAP RBBP6 RPS23 HNRNPD SH3GLB1 DNMBP NOP2 GSE1 RIF1 SLC25A6 ATG7 CDA TRMT11 RRP15 UCK2 NHS SMARCC2 MTDH RPS25 NUSAP1 IRAK4 TRIP12 PWP1 DBN1 ATP5F1C HACL2 RPL35A RPS6KB2 UBXN1 MCM4 RPL37A FIGNL1 C2orf69 TXLNG NSUN6 USP4 SF3B4 ROCK2 ATP2A2 DUS3L NUFIP2 EIF3I TRAF2 PDCD4 DPF2 LANCL2 SLC25A3 KPNA2 SHMT1 PDE3A ANKLE2 TXNRD1 TXNL1 TOP1 NUP93 MCMBP FOXC2 ERP44 TAF7 HNRNPL RNF126 ALDH1L2 ZCCHC17 XPO1 FAM120B PRKDC CPNE7 ZW10 FBXO3 PDCD5 TSLIG3B ELOC ACTN4 SMARCAL1 WDR26 HERC4 GALK1 GOLGA2 RNPEP CLU EXOSC7 PPT1 SIVA1 ATXN2L SAMHD1 TCEAL8 RAMAC RPL14 RIPK2 KRT8 PSMC5 CBR3 CAVIN1 PIAS4 GSR ACSL3 MSH2 RARS1 LENG9 DFFA PRPF6 PKN3 CAMKMT BUB3 ATP5MK RAB3IL1 ZCCHC8 TIGAR PCDH17 PLAGL2 TCERG1 S100A8 QRICH1 ABCC6 CSNK1E ALPL RPL27 CDKN2AIP AFMID SH3PXD2B ASPH POLR2A COPS4 TUBD1 PTMS CHORDC1 TUBB6 LDHB BAG3 RPS11 RNH1 DTYMK IGF2BP3 PSMA6 EIF3D SPCS3 CRNN FASTKD2 TTI1 RPS6 WDR54 CDC123 CCT2 PTOV1 MMACHC PCBP1 ZC3H15 NADK2 TBCB HAX1 HROB UBE2S DSC1 RPLP2 NCBP1 DSN1 GTF2IRD1 ETFB UBA1 AKIRIN2 PTBP1 YBX1 SLC27A4 VWA1 TUBB2B NR4A3 HSPBP1 RPL19 TTLL12 NCOR2 XPO7 IRGQ SSBP1 POP4 C1orf174 MDH1 GSPT2 SF3B3 SCO2 DCD TIMM50 RBBP7 BAIAP2L1 KPRP YWHAH RPS3A NLE1 CALU NUDT16L1 WDR18 LARP1 PRPF18 OGT MPG RALY MTCH2 ALDH18A1 EXOSC9 RBM25 MTPAP C1orf35 PHAX GEMIN6 MAP4K4 PLCB3 LYAR MAVS MAT2B ILF3 PTPN23 ZNF217 GOPC TDP2 BCAS2 MYD88 MFN2 MAP7D3 HNRNPH1 OSBPL10 BRK1 DMBT1 GPATCH4 PTPN11 ARFGAP3 CENATAC ENDOU UBAP2 RNF138 HSPG2 MYH8 DOHH PMPCA CARMIL1 VCP DNAAF5 RPL28 SOAT1 PSMC2 ZFAND2B MAPKAPK3 TKT ATP6V1A DECR2 ACTBL2 DDX41 TOPBP1 DKC1 RBM33 RTF1 HACD1 RPS20 MASTL CAST IRX4 TMT1B SLC3A2 HECTD1 TARS2 SMTN PLOD3 RAB34 RBM14 SLC25A12 AIMP2 VPS28 RCC2 CHAC2 PPP5C IGFBP7 H1-10 TAF8 RPN2 SELENOM MRPL4 ABCF2 MYH9 KNL1 RNF25 PNN WDR70 UIMC1 MAPKAPK2 UCHL3 PRDX6 GTF3C4 METTL26 CCN5 EIF4E ARHGDIA TRMT10C AIP ACTR8 KARS1 PPA2 QTRT1 MRPS27 PUF60 DIS3 TRIM47 KIFC1 NFIC PUS7 DDX53 APEX2 SASS6 RPS5 XRN2 RACK1 TUBA1B NUP107 DNMT1 AURKB PHGDH PNPO KCTD5 PFN2 EPS8L2 FEN1 TWF1 RPL13 GLI2 FPGS TBCC UBE4B DCPS CARS1 LRSAM1 GPS1 L2HGDH ACACA RAE1 GADD45GIP1 SMARCC1 IKBKB CDK6 PPM1G ENAH MVB12A DNAJC9 PSTPIP1 MAGED2 PIAS3 KCMF1 UMPS PEX14 PFDN4 NACA SAPCD2 ABCF1 ATOX1 STRN4 DAB2 DPYSL3 MRPS30 RIMS1 FBN1 THOC3 CAND1 HSPA9 ITPK1 FADS1 SLIRP CDK2 DHX9 ARHGAP23 SMYD5 ERAL1 ERH KRTAP11-1 PARK7 MYO1C RAD51C PKN2 RPS27 GAK STK39 UBA52 SNX2 RBM22 XRN1 UBAP2L ROCK1 PHF5A ITGB1 LRRC1 LGALS7 SEC61B WNK1 RRP8 AIFM1 HSP90AB1 SET SEC61A1 GART ADAR ACTG1 PTPN1 LSM14A MDH2 SLC25A1 TRIR DDX59 KPNB1 NONO PJA2 KHSRP H1-2 YWHAG VPS37B KRT1 RNF20 AP3B1 PICALM SPAG9 ZBTB1 SRP19 UBE2I SSB RANBP10 SRPRB PLAA GTPBP2 METTL25 SDHA SEC13 PCID2 FBLIM1 HBS1L MMGT1 LMNB1 RAVER1 HMCES DDX20 TFAP4 CEPT1 RPS27L WRNIP1 PTTG1 BRAT1 TTK NUDCD1 MTFR1 SNRPA1 TTF2 KDM3A TAGLN2 SIRT5 CYFIP1 VDAC2 PALM2AKAP2 VAPB SENP6 PEPD SKA1 ANKRD28 ACTR3 RPL10A EXO1 ARF5 GPSM1 PAICS RAD50 HEATR1 GMDS SMAD2 PDIA6 ETAA1 HNRNPAB RPS9 GMPPA CAPRIN1 PPP2R1B LYPLA2 ESYT2 EIF6 GNL3 RELB MRPS16 HNRNPH3 KIF20A CDK5RAP1 RPLP1 RPL21 PPIL2 DIAPH3 MCRIP2 WDR5 TFE3 PSMD3 TUT4 GLRX5 PEF1 SH3GL1 CKAP5 LAMB3 GSTM3 C12orf57 RPL12 CIP2A RTF2
